Source: Rummagene, which extracts columns of genes from supplementary tables. Genes are given as human symbols even where the study used another organism, and not in the table's order.

Genes (8): SLC6A14 SLC7A3 SLC43A2 SLC7A8 SLC7A11 SLC7A5 SLC43A1 SLC1A5
Column: enm-2020-35-2-227.nxml--Gene
Caption: SLC7A11, and cationic amino acid transporter 3 (CTR3, SLC7A3) are associated with various cancers (**Table 1**)  Amino Acid Transporters Associated with Thyroid CancerSLC7A5SLC7A8SLC43A1SLC43A2SLC1A5SLC6A14SLC7A11SLC7A3

Paper: PMC7386108
